Paper: PMC7584551
Gene lists read by software from the paper's tables and supplementary files (Rummagene). Names were converted to human gene symbols, whatever the organism studied; row order is not kept.

Column: 11011_2020_Article_614.nxml--Mutated_gene_and_its_locus
Caption: control fibroblasts. Thus, we assessed transcripts with log2 of fold change (FC) exceeding 2.5, **3**  Genes in which log2FC exceeds 4.0 in any MPS type/subtype vs. control cell lineIWISP2RARRES2APOETNFRSF11BMMP3CXCL8PTGS1CAV1SNX3MMP12CD9COMPTFPI2IGFBP5CAPGOXTRKRT19CRLF1CRIP1NME2
Genes (11): ARSB, GALNS, GLB1, GNS, GUSB, HGSNAT, HYAL1, IDS, IDUA, NAGLU, SGSH

Column: 11011_2020_Article_614.nxml--Transcript
Genes (20): APOE, CAPG, CAV1, CCN5, CD9, COMP, CRIP1, CRLF1, CXCL8, IGFBP5, KRT19, MMP12, MMP3, NME2, OXTR, PTGS1, RARRES2, SNX3, TFPI2, TNFRSF11B
